Gene lists read by software from the paper's tables and supplementary files (Rummagene). Names were converted to human gene symbols, whatever the organism studied; row order is not kept.

Genes (12): KCNMB2, BIN1, CR1, TMEM106B, ABCC9, PICALM, GRN, SORL1, C7, RBFOX1, ABCA7, CLU
Column: Data_Sheet_1.docx-2-Candidate_Gene
Caption: the APOE gene were determined by Sanger sequencing. Details of primers were described in **Supplementary Table 1**  Click here for additional data file

Paper: PMC9175022
